Paper: PMC6585958
Gene lists read by software from the paper's tables and supplementary files (Rummagene). Names were converted to human gene symbols, whatever the organism studied; row order is not kept.

Column: MED-39-608.nxml--Name
Caption: distributed with highly conserved homology among species, Ca2+‐dependent proteases which were first discovered in **1**  Calpain family genes for humanCAPN1CAPN2CAPN3CAPN5CAPN6CAPN7CAPN8CAPN9CAPN10CAPN11CAPN12CAPN13CAPN14CAPN15CAPN16CAPNS1CAPNS2Calpastatin
Genes (17): ADGB CAPN1 CAPN10 CAPN11 CAPN12 CAPN13 CAPN14 CAPN15 CAPN2 CAPN3 CAPN5 CAPN6 CAPN7 CAPN8 CAPN9 CAPNS1 CAPNS2
